Paper: PMC11741628
Source: Rummagene, which extracts columns of genes from supplementary tables. Genes are given as human symbols even where the study used another organism, and not in the table's order.

Column: pgen.1011456.s004.xlsx-Fig5-Mapped_gene
Genes (34): ADAD1, BACH2, BLTP1, C1QTNF6, CD226, CD69, CLEC16A, CLEC2D, CTLA4, CTRB2, CTSH, ERBB3, GLIS3, GSDMB, IFIH1, IKZF4, IL10, IL27, IL2RA, IL7R, INS, NAA25, PGM1, PRKD2, PTPN2, PTPN22, RASGRP1, RMI2, RNLS, SH2B3, SIRPG, SMARCE1, TYK2, UBASH3A
